Paper: PMC6677164 (part 4 of 5)
Source: Rummagene, which extracts columns of genes from supplementary tables. Genes are given as human symbols even where the study used another organism, and not in the table's order.

Column: NIHMS1532636-supplement-Table_S7.xlsx-UD_GWAS_SNPs-Unnamed_9
Caption: Supplementary Fig. 5a. In total, 16,471 non-neighboring gene targets are identified across all diseases (**Supplementary Table 7**)
Genes (207): ABT1, ADAMTS16, ADAMTS6, ADCYAP1R1, AK9, AKR1E2, AMPD3, ANK3, ANKRD27, API5, ARFGEF2, ARHGAP8, ASIC2, ASTN1, ATP5MG, ATP6V1B2, AUTS2, B3GLCT, BARX2, BCAR3, BHLHE41, BTN3A1, C1orf198, C3orf70, C4orf33, CACNA1C, CACNA2D1, CACNB2, CBX4, CCS, CDC42BPB, CDH4, CELF4, CFB, CHADL, CHD7, CHORDC1, CNNM2, CNTN5, CNTNAP5, COA4, CORT, CRB1, CRTAP, CRYBA1, CSE1L, CSMD1, CSTF3, CTTNBP2, CUL3, CYP2C9, CYP2D6, DCC, DCDC1, DCDC2, DCLK2, DDA1, DDO, DEFB1, DENND1A, DENND1B, DOCK4, DPP10, DPT, DRD2, EGFLAM, ENOX1, ENPP6, EP300, ERBB4, ERVMER34-1, ESRRG, EYS, FAT1, FHIT, FHL2, FOXF2, FYB1, GBP1, GPRIN3, GPX6, GRIK3, GRM5, H2AC1, H4C13, HCN1, HEPHL1, HLA-B, HLA-DMA, HLA-E, IER3, ITIH3, IZUMO3, JCAD, KCTD12, KCTD15, KLC1, KSR2, L3MBTL2, LINGO2, LPGAT1, LPIN3, LRFN5, MAB21L4, MAD1L1, METTL9, MGAT4B, MICAL1, MLF1, MLN, MRPL46, MSRA, MTMR12, MUC21, MUC5B, MUCL3, NBAS, NCOA5, NEGR1, NLK, NR4A2, NT5C2, OLFM4, OPA1, OR10C1, OR13F1, OR14J1, OR2J2, OR2T12, OSTM1, PAX5, PAX6, PCDHA7, PCLO, PCMTD1, PKLR, PLCB1, PLCG1, PLEKHA5, PLEKHM1, PMFBP1, PPP1R11, PPP4R3A, PROM1, PRRC2A, PSMB4, PZP, RAB27B, RAPGEF5, RARRES2, RBFOX1, RBMS1, RERE, RFESD, RPP21, RSRC1, RTN4, SGIP1, SHISA9, SIM1, SLC30A9, SLC4A8, SNED1, SNX29, SORCS3, SOX5, SPINK4, SPPL3, SPRY2, SPSB4, STAC, STMN2, STT3A, STUM, SUDS3, SYNE1, SYNE2, TCF4, TENM2, TFAP2D, TMEM106B, TMEM150B, TMEM161B, TOPAZ1, TRIM26, TRIM31, TRIO, TSKS, TSLIG3A, TUSC3, TXNRD1, TYR, UNC13D, UTRN, VRK2, WBP2NL, WIPI1, XKR6, YEATS4, YLPM1, ZFPM2, ZHX3, ZNF165, ZNF184, ZNF311, ZNF350, ZSCAN31

Column: NIHMS1532636-supplement-Table_S7.xlsx-UD_GWAS_SNPs-Unnamed_11
Caption: Supplementary Fig. 5a. In total, 16,471 non-neighboring gene targets are identified across all diseases (**Supplementary Table 7**)
Genes (56): ABT1, ANKRD27, ARFGEF2, ARHGAP8, BCAR3, BHLHE41, BTN3A1, CCS, CDH4, CELF4, CFB, CHORDC1, CYP2D6, DENND1B, DOCK4, EGFLAM, FYB1, GBP1, GPX6, KLC1, MAB21L4, METTL9, MUC5B, MUCL3, OR2T12, OSTM1, PAX5, PLCG1, PLEKHM1, PMFBP1, POLR1H, PRRC2A, PZP, RARRES2, RERE, RFESD, RTN4, SPINK4, SPSB4, STT3A, SYNE1, SYNE2, TCF4, TMEM106B, TMEM150B, TRIM26, TRIM31, TRIO, TSLIG3A, TUSC3, TYR, UNC13D, WBP2NL, YEATS4, ZNF350, ZSCAN31

Column: NIHMS1532636-supplement-Table_S7.xlsx-UD_all_SNPs-Unnamed_9
Caption: Supplementary Fig. 5a. In total, 16,471 non-neighboring gene targets are identified across all diseases (**Supplementary Table 7**)
Genes (333): ABCF1, ABT1, ACRV1, ADAMTS16, ADAMTS6, ADCYAP1R1, AK9, AKIRIN1, AKR1E2, AMPD3, ANK3, ANKRD27, API5, ARFGEF2, ARHGAP8, AS3MT, ASIC2, ASTN1, ATP5MG, ATP6V1B2, AUTS2, B3GLCT, BAG6, BARX2, BCAR3, BHLHE41, BRD2, BTN1A1, BTN2A1, BTN3A1, BTN3A3, C1orf198, C3orf70, C4orf33, C6orf15, CACNA1C, CACNA2D1, CACNB2, CBX4, CCDC88C, CCS, CDC42BPB, CDH4, CDSN, CELF4, CFB, CHADL, CHD6, CHD7, CHEK1, CHORDC1, CNNM2, CNR1, CNTN5, CNTNAP5, COA4, COA8, CORT, CPT1C, CRB1, CRTAP, CRYBA1, CSE1L, CSMD1, CSTF3, CTSF, CTTNBP2, CUL3, CYP2C19, CYP2C9, CYP2D6, DCC, DCDC1, DCDC2, DCLK2, DDA1, DDO, DDR1, DEFB1, DENND1A, DENND1B, DLST, DNAJC12, DOCK4, DPP10, DPT, DRD2, DSEL, DYNLT5, EGFLAM, EI24, ENOX1, ENPP6, EP300, ERBB4, ERVMER34-1, ESR2, ESRRG, EYS, FAT1, FEM1B, FEZ1, FHIT, FHL2, FOXF2, FYB1, GABBR1, GBP1, GBP2, GLB1, GPR150, GPRIN3, GPX6, GRIK3, GRM5, GSDME, GTF2H4, H1-5, H2AC1, H2AC14, H2AC15, H2AC16, H2BC13, H2BC14, H2BC15, H3C11, H3C12, H3C8, H4C11, H4C12, H4C13, H4C8, HCN1, HEPHL1, HLA-B, HLA-DMA, HLA-E, IER3, IGSF6, INTS7, ITIH1, ITIH3, IZUMO3, JCAD, KCTD12, KCTD15, KLC1, KSR2, L3MBTL2, LIN28B, LINGO2, LPGAT1, LPIN3, LRFN5, LYZ, MAB21L4, MAD1L1, MAS1L, MEF2C, METTL9, MGAT4B, MICAL1, MLF1, MLN, MRPL46, MSRA, MTERF4, MTMR12, MUC21, MUC22, MUC5B, MUCL3, NBAS, NCOA5, NDUFA6, NEGR1, NKAPL, NLK, NOX4, NR4A2, NT5C2, OLFM4, OPA1, OR10C1, OR12D2, OR13F1, OR14J1, OR2B2, OR2B3, OR2B6, OR2H1, OR2H2, OR2J1, OR2J2, OR2J3, OR2T12, OR2W1, OSTM1, OTOA, PASK, PAX5, PAX6, PCDHA1, PCDHA2, PCDHA3, PCDHA4, PCDHA5, PCDHA6, PCDHA7, PCDHA8, PCLO, PCMTD1, PDCD5, PGBD1, PKLR, PLCB1, PLCG1, PLEKHA5, PLEKHM1, PLXNC1, PMFBP1, POGZ, POLR1H, PPP1R11, PPP4R3A, PROM1, PRRC2A, PSMB4, PSORS1C1, PZP, RAB27B, RAPGEF5, RARRES2, RBFOX1, RBM14, RBM4, RBMS1, RCN1, RERE, RFESD, RHBDL2, RPP21, RSRC1, RTN4, SCAND3, SCGN, SFTA2, SGIP1, SHISA9, SIM1, SIRT1, SKIC2, SLC12A5, SLC17A1, SLC17A4, SLC30A9, SLC4A8, SLC6A15, SNED1, SNX29, SORCS3, SOX5, SP4, SPATA9, SPINK4, SPPL3, SPRY2, SPSB4, STAC, STMN2, STT3A, STUM, SUDS3, SYNE1, SYNE2, TCAIM, TCF4, TENM2, TFAP2D, TMEM106B, TMEM150B, TMEM161B, TOP1, TOP3B, TOPAZ1, TRIM10, TRIM15, TRIM26, TRIM27, TRIM31, TRIM40, TRIO, TSKS, TSLIG3A, TUBB, TUSC3, TXNRD1, TYR, UBD, UBE4A, UNC13D, USH2A, USP46, UTRN, VARS2, VPREB1, VRK2, VSTM5, WBP2NL, WIPI1, XKR6, YEATS4, YLPM1, ZBTB24, ZFP57, ZFPM2, ZHX3, ZKSCAN3, ZKSCAN4, ZKSCAN8, ZMAT2, ZNF165, ZNF184, ZNF311, ZNF322, ZNF350, ZNF391, ZNF93, ZSCAN12, ZSCAN16, ZSCAN23, ZSCAN31, ZSCAN9

Column: NIHMS1532636-supplement-Table_S7.xlsx-UD_all_SNPs-Unnamed_11
Caption: Supplementary Fig. 5a. In total, 16,471 non-neighboring gene targets are identified across all diseases (**Supplementary Table 7**)
Genes (163): ABT1, ACRV1, AK9, ANK3, ANKRD27, ARFGEF2, ARHGAP8, B3GLCT, BAG6, BCAR3, BHLHE41, BRD2, BTN1A1, BTN2A1, BTN3A1, BTN3A3, C6orf15, CCDC88C, CCS, CDC42BPB, CDH4, CELF4, CFB, CHD6, CHD7, CHORDC1, CNNM2, CNTNAP5, CPT1C, CRB1, CRTAP, CTTNBP2, CYP2C19, CYP2C9, CYP2D6, DCDC1, DDR1, DENND1A, DENND1B, DLST, DNAJC12, DOCK4, DPT, DRD2, DYNLT5, EGFLAM, FAT1, FEM1B, FYB1, GABBR1, GBP1, GBP2, GPX6, GSDME, H1-5, H2AC16, H3C11, H4C12, ITIH1, JCAD, KCTD15, KLC1, L3MBTL2, LPGAT1, LPIN3, LRFN5, LYZ, MAB21L4, MEF2C, METTL9, MICAL1, MSRA, MTERF4, MTMR12, MUC22, MUC5B, MUCL3, NDUFA6, NT5C2, OPA1, OR12D2, OR14J1, OR2B2, OR2B3, OR2J1, OR2T12, OR2W1, OSTM1, OTOA, PASK, PAX5, PCDHA1, PCDHA2, PCDHA3, PCDHA4, PCLO, PGBD1, PLCG1, PLEKHM1, PMFBP1, POGZ, POLR1H, PPP4R3A, PROM1, PRRC2A, PSMB4, PZP, RARRES2, RBM14, RBM4, RERE, RFESD, RHBDL2, RSRC1, RTN4, SFTA2, SGIP1, SIRT1, SLC30A9, SPATA9, SPINK4, SPPL3, SPSB4, STT3A, SYNE1, SYNE2, TCAIM, TCF4, TMEM106B, TMEM150B, TMEM161B, TOP1, TOPAZ1, TRIM15, TRIM26, TRIM27, TRIM31, TRIM40, TRIO, TSLIG3A, TUBB, TUSC3, TYR, UBD, UBE4A, UNC13D, VRK2, WBP2NL, YEATS4, YLPM1, ZBTB24, ZHX3, ZKSCAN4, ZNF184, ZNF311, ZNF322, ZNF350, ZNF391, ZSCAN12, ZSCAN16, ZSCAN23, ZSCAN31, ZSCAN9

Column: NIHMS1532636-supplement-Table_S10.xlsx-excitatory_biased_interactions-Unnamed_12
Caption: with BH correction in the excitatory and lower motor neurons, respectively (Fig. 6a and **Supplementary Table 10**)
Genes (19): AHRR, ANKUB1, CLIP4, CYBRD1, DYRK2, FMO3, IER5L, KRT6B, KRTAP9-4, MUC12, NEU3, OPCML, PAFAH1B2, PPP2R5E, PRAMEF11, PSMD1, S100A12, SERPINB10, SLC9B2

Column: NIHMS1532636-supplement-Table_S10.xlsx-excitatory_biased_interactions-Unnamed_17
Caption: with BH correction in the excitatory and lower motor neurons, respectively (Fig. 6a and **Supplementary Table 10**)
Genes (20): CALCRL, CLIP4, CYBRD1, DYRK2, EXOC3, EZR, FGD2, FMO3, HNRNPCL1, KLHL27, KLRC1, KRTAP9-6, NEU3, OR14C36, OR6K6, PBK, PKNOX2, RNF13, SIDT2, SYT17

Column: NIHMS1532636-supplement-Table_S10.xlsx-motor_biased_interactions-Unnamed_12
Caption: with BH correction in the excitatory and lower motor neurons, respectively (Fig. 6a and **Supplementary Table 10**)
Genes (50): AHRR, ARG2, CAMK1G, CAPN8, CDC34, CYBRD1, DPF2, DYRK3, EPHX1, EXD2, EZR, FCAMR, GOLT1A, HNMT, IER5L, KRTAP9-4, LBR, LCE1D, MIA3, MR1, MUC12, MUC3A, NEU3, NLGN2, OR14C36, OR1N2, OR2G2, OR2M7, OR4B1, PKNOX2, PKP1, PLEKHA6, PRAMEF12, PRPF19, RBBP5, RXRG, S100A9, SLC9B2, SOAT1, SPAG11B, SRA1, SRP9, SRRM3, STX6, TMEM81, TNFRSF11A, TNNT2, TRAF3IP3, TRIM21, ZNF692

Column: NIHMS1532636-supplement-Table_S10.xlsx-motor_biased_interactions-Unnamed_17
Caption: with BH correction in the excitatory and lower motor neurons, respectively (Fig. 6a and **Supplementary Table 10**)
Genes (50): ADAM21, ASIC1, ASTN1, COLGALT2, CYBRD1, DEFB104A, DNAH14, DUSP22, EPHX1, EXOC3, FCAMR, GNAI2, GTF2F2, HNRNPCL1, IL6R, IRF6, KRTAP9-6, LAP3, LCE1A, LCE1C, MIA3, MINDY4B, MR1, MT1HL1, MUC12, MUC17, NEU3, NSMCE2, OR14C36, OR1L8, OR2G3, OR2T4, PGBD2, PKP1, PLEKHA6, RBBP5, RGS1, RGSL1, RSPH3, SLC9B2, SRP9, SYT17, TIGD3, TM4SF4, TMCC2, TMEM63A, TNFRSF11A, TRAF3IP3, TRIM56, ZNF362

Column: NIHMS1532636-supplement-Table_S8.xlsx-AD_all_SNPs-Unnamed_9
Caption: interact with genes that are relevant in the context of their respective disease etiologies (**Supplementary Table 8**)
Genes (166): ABCA7, ABCA8, ABCC3, ACE, ACSL6, ADAM10, ADGRF4, AGBL1, AGPAT5, AHNAK, ANO4, AP2A2, APOC1, APOE, ARVCF, ATM, BCAM, BCKDK, BCL3, BIN1, BMPER, BSCL2, BZW2, CADPS2, CASS4, CCDC83, CCDC89, CCR2, CCRL2, CD2AP, CDC42SE2, CDKAL1, CEACAM16, CEACAM19, CELF1, CHRNA2, CLASRP, CLDN18, CLPTM1, CLU, CNTNAP5, COL13A1, COL18A1, CR1L, CRADD, CYB561, CYCS, DCHS2, DDX18, DDX41, DLX5, DST, DYRK4, EDAR, EEF1G, EEF2K, EML3, EPHA1, EXOC3L2, F13A1, FAM181A, FAM193B, FGF10, FNIP1, GAB2, GABRG3, GEMIN7, GGACT, GLIS3, GMNC, GPC2, HBEGF, HLA-DQA1, HLA-DRB1, HNRNPA1L2, HSPG2, HYI, IGSF23, IL19, IL6, IL6R, ITSN2, KCTD2, LARP1, LUZP2, MARK4, MCM7, MEF2C, MICAL2, MMP3, MOBP, MRPL58, MS4A2, MS4A3, MS4A4A, MS4A4E, MS4A6A, MS4A6E, MTHFD1L, MTRES1, NCS1, NDUFA12, NDUFA9, NDUFAF6, NECTIN2, NFIC, NR3C2, PA2G4, PAPOLG, PARVB, PDCD1LG2, PDE9A, PHF14, PICALM, PILRA, PMAIP1, PPP1R37, PPP1R3B, PRSS36, PSMC3, PTK2B, PTPN1, PVR, RAB3D, RAPGEF6, RELB, RSPH10B2, SCARA3, SCML4, SESN3, SESTD1, SETD7, SLC24A4, SLC37A1, SLC39A13, SORCS3, SP6, SPI1, SPPL2A, SQSTM1, STAG3, STEAP3, SUGT1, TANC2, TECTA, TGFB2, TOMM40, TREML2, TSPOAP1, TTC9C, TUT1, UCP1, USP35, VAT1L, VSNL1, WAC, WDR41, ZCWPW1, ZFP3, ZKSCAN1, ZNF232, ZNF273, ZNF292, ZNF296, ZNF3, ZNF609

Column: NIHMS1532636-supplement-Table_S8.xlsx-AD_all_SNPs-Unnamed_11
Caption: interact with genes that are relevant in the context of their respective disease etiologies (**Supplementary Table 8**)
Genes (72): ACE, ADAM10, ADGRF4, AP2A2, APOC1, APOE, ATM, BCAM, BIN1, BMPER, CCDC89, CCR2, CCRL2, CDC42SE2, CEACAM16, CELF1, CHRNA2, CLASRP, CLU, CNTNAP5, COL18A1, DDX41, DLX5, DST, EPHA1, EXOC3L2, FAM181A, FAM193B, GAB2, GGACT, HNRNPA1L2, IGSF23, IL19, IL6, IL6R, ITSN2, MMP3, MRPL58, MS4A2, MS4A3, MS4A4A, MS4A6A, MS4A6E, MTHFD1L, NCS1, NDUFA12, NDUFAF6, NECTIN2, NR3C2, PA2G4, PARVB, PDE9A, PICALM, PILRA, PPP1R37, PVR, RAPGEF6, RELB, SCARA3, SETD7, SP6, SPPL2A, SQSTM1, STEAP3, SUGT1, TECTA, ZCWPW1, ZFP3, ZKSCAN1, ZNF232, ZNF3, ZNF609

Column: NIHMS1532636-supplement-Table_S8.xlsx-ADHD_all_SNPs-Unnamed_9
Caption: interact with genes that are relevant in the context of their respective disease etiologies (**Supplementary Table 8**)
Genes (36): ADCY2, ANK3, ARNT2, ASTN2, CACNA1C, CACNB2, CEP85L, CFAP221, CNNM2, DPP6, FBXL16, FGF3, FHIP2A, GSDME, HMGB4, ITGA11, ITGAE, KDM4A, MAP10, MAP3K7, MICALL2, MOBP, NT5C2, PIWIL4, PLN, PTPRG, RERE, SCTR, SEMA6D, ST3GAL3, STT3A, SYNE1, TCF4, TRIM15, TRIM32, ZFPM2

Column: NIHMS1532636-supplement-Table_S8.xlsx-ADHD_all_SNPs-Unnamed_11
Caption: interact with genes that are relevant in the context of their respective disease etiologies (**Supplementary Table 8**)
Genes (17): CEP85L, CFAP221, CNNM2, FHIP2A, GSDME, ITGAE, KDM4A, MAP10, MOBP, NT5C2, RERE, SCTR, ST3GAL3, STT3A, SYNE1, TCF4, TRIM15

Column: NIHMS1532636-supplement-Table_S8.xlsx-ALS_all_SNPs-Unnamed_9
Caption: interact with genes that are relevant in the context of their respective disease etiologies (**Supplementary Table 8**)
Genes (43): ADGRD1, ARAP2, BCS1L, C9orf72, CABIN1, CENPV, CEP250, CLVS1, ERGIC3, ETNPPL, G2E3, GDF5, IFNK, INPP4B, KCNMB2, KIAA0513, KIFAP3, LAMA3, MANEAL, METTL21A, MGLL, MOB3B, MOBP, NPEPPS, NPS, NSMCE2, PIEZO2, PLCD4, POSTN, RAD51B, RNF25, RTP1, SCFD1, SLC46A1, STK36, SUSD2, TAPT1, TBK1, THRB, TIAM1, WASHC5, ZFYVE26, ZNF142

Column: NIHMS1532636-supplement-Table_S8.xlsx-ALS_all_SNPs-Unnamed_11
Caption: interact with genes that are relevant in the context of their respective disease etiologies (**Supplementary Table 8**)
Genes (22): ADGRD1, ARAP2, C9orf72, CABIN1, CENPV, CEP250, ERGIC3, G2E3, GDF5, KIAA0513, KIFAP3, LAMA3, MANEAL, METTL21A, MOB3B, NPEPPS, PLCD4, RAD51B, SCFD1, STK36, TBK1, TIAM1

Column: NIHMS1532636-supplement-Table_S8.xlsx-ASD_all_SNPs-Unnamed_9
Caption: interact with genes that are relevant in the context of their respective disease etiologies (**Supplementary Table 8**)
Genes (152): ABCC10, AGER, AGPAT1, ALPK3, AMBRA1, ANK3, AS3MT, ATG13, ATP2B2, BAG5, BAG6, BAK1, BCAS2, BORCS7, BRINP2, BTN3A2, BTN3A3, BTNL2, C2orf69, CACNA1C, CACNB2, CDSN, CHRM4, CHRNA3, CHRNA5, CLCN3, CLP1, CNNM2, CNOT1, CNTN4, COA8, CSNK2B, CTNND1, CUEDC2, DDR1, DGKI, DGKZ, DNAAF1, DNAH1, DRD2, EEF1A2, EHMT2, ETF1, F2, FAM53C, FES, FGFR1, FOXP1, FURIN, GALNT10, GPANK1, GRAMD1B, GRIN2A, GSDME, H1-5, H2AC15, H2AC16, H2BC13, H2BC14, H2BC15, H4C12, H4C13, H4C3, HFE, HLA-A, HLA-B, HLA-C, HLA-DMA, HLA-DQA1, HLA-DQB1, HLA-DRA, HLA-G, HMGN4, HPF1, IGSF9B, KLC1, MACROD2, MAD1L1, MDC1, MDK, MED19, MMP16, MOG, MPHOSPH9, MTRFR, MUC21, NCR3, NFKB2, NGEF, NMB, NOTCH4, NRAS, NT5C2, PBX2, PCNX1, PHB1, PITPNM2, POM121L2, POU5F1, PPP1R13B, PPP1R16B, PPT2, PRRC2A, PRRT1, PRSS16, PSORS1C1, RERE, RFT1, RIMS1, RNF5, RPP21, SATB2, SCAND3, SEC11A, SELENOH, SHMT2, SLC39A8, SMIM15, SNX19, SRPK2, SRR, STT3A, SYNE1, SYNGAP1, TAF1C, TAOK2, TAS2R1, TCF4, TMEM219, TMX2, TRANK1, TRIM10, TRIM15, TRIM33, TSNARE1, VRK2, ZDHHC5, ZFPM2, ZKSCAN3, ZKSCAN4, ZKSCAN8, ZNF165, ZNF318, ZNF391, ZNF408, ZNF592, ZNF804A, ZNF823, ZSCAN23, ZSCAN31, ZSCAN9, ZSWIM6

Column: NIHMS1532636-supplement-Table_S8.xlsx-BD_all_SNPs-Unnamed_9
Caption: interact with genes that are relevant in the context of their respective disease etiologies (**Supplementary Table 8**)
Genes (115): ABCG1, ADAMTS16, ADCY1, ADCY2, ADD3, AMPD3, ANK3, ARHGEF10L, ATP6V1E2, BRD2, CABLES1, CACNA1C, CACNB2, CCDC102B, CCDC175, CEP85L, CLU, CNNM2, CNNM4, DDN, DDR1, DNAH1, DNAJC19, DOCK4, DTL, ERBB2, EYS, FADS1, FADS2, FAM110C, FAM177A1, FAM178B, FEN1, FHIP2A, GATAD2A, GHRH, GIGYF1, GPX5, GRAMD1B, GSDME, H1-5, H2AC14, H2BC13, H3C10, H3C11, H4C11, HAPLN4, HLA-B, HLA-DMA, IER3, INTS7, KCTD10, KCTD12, KMT2D, LAMP5, LINGO2, LMAN2L, LMO7, LPGAT1, LRFN4, LTN1, MAD1L1, MAP3K7CL, MAU2, MTERF4, MVK, MYRF, NEK4, NFIA, NFIX, NFYC, NT5C2, PBRM1, PC, PIK3C2A, PLCB4, PLEKHA5, PLN, POP7, PPM1M, PRKAG1, PROM1, PRORP, PRSS35, PTPRG, RARRES2, RCE1, RERE, RFESD, RHEBL1, RNLS, SH3YL1, SLIT1, SNAP91, SPTBN2, SPTLC1, SRC, SRP54, STMND1, STT3A, STX2, SUGP1, SYNE1, TCF4, TM6SF2, TRAF3IP2, TRANK1, TRIM15, UBE3B, UXS1, VARS2, WDR82, ZFPM2, ZNF184, ZNF391

Column: NIHMS1532636-supplement-Table_S8.xlsx-BD_all_SNPs-Unnamed_11
Caption: interact with genes that are relevant in the context of their respective disease etiologies (**Supplementary Table 8**)
Genes (63): ADCY1, ADD3, ANK3, BRD2, CABLES1, CCDC175, CEP85L, CNNM2, CNNM4, DDN, DDR1, DNAH1, DNAJC19, DOCK4, DTL, FADS1, FAM177A1, FAM178B, FEN1, FHIP2A, GATAD2A, GSDME, H1-5, H3C11, INTS7, KCTD10, KMT2D, LMAN2L, LMO7, LTN1, MAD1L1, MAP3K7CL, MAU2, MTERF4, MYRF, NEK4, NFYC, NT5C2, PIK3C2A, POP7, PPM1M, PRKAG1, PROM1, RARRES2, RCE1, RERE, RFESD, RHEBL1, SLIT1, SNAP91, SRC, SRP54, STT3A, STX2, SUGP1, SYNE1, TCF4, TM6SF2, TRIM15, UBE3B, UXS1, ZNF184, ZNF391

Column: NIHMS1532636-supplement-Table_S8.xlsx-EP_all_SNPs-Unnamed_9
Caption: interact with genes that are relevant in the context of their respective disease etiologies (**Supplementary Table 8**)
Genes (19): C1orf94, CAMSAP2, CHRM3, COPZ2, COTL1, GABRA2, GABRG1, GFRA1, GOLIM4, GPR25, GSTA4, HACE1, HDAC9, IFNA1, NFE2L1, PTCHD3, PTPRD, SCN1A, VRK2

Column: NIHMS1532636-supplement-Table_S8.xlsx-FTD_all_SNPs-Unnamed_9
Caption: interact with genes that are relevant in the context of their respective disease etiologies (**Supplementary Table 8**)
Genes (7): COL28A1, NDUFAF8, NSMCE2, RAB38, ST18, TMEM106B, WASHC5

Column: NIHMS1532636-supplement-Table_S8.xlsx-MP_all_SNPs-Unnamed_9
Caption: interact with genes that are relevant in the context of their respective disease etiologies (**Supplementary Table 8**)
Genes (1254): ABCF3, ABITRAM, ABT1, ACACA, ACBD6, ACER2, ACKR1, ACO2, ACSL5, ACSL6, ACSS2, ACTB, ADAM12, ADARB1, ADCY2, ADCY5, ADD3, ADGRB1, ADGRL3, AFF3, AGAP1, AGBL2, AGR3, AGTPBP1, AHCYL1, AJUBA, AK8, AKAP6, AKTIP, ALCAM, ALG3, ALMS1, ALOXE3, AMIGO3, AMT, ANKRD23, ANKRD33, ANKS1B, ANXA9, AP2A1, AP2B1, AP3B2, APBA1, APBB2, APCS, APEH, API5, APOE, ARAP1, ARAP3, ARF5, ARFGEF2, ARHGAP15, ARHGEF11, ARID1B, ARID4A, ARL11, ARMH3, ARPP21, ARSA, ARTN, ARVCF, ASB4, ASB8, ASF1A, ASIC2, ASTN1, ASXL3, ATAD2B, ATAT1, ATF7IP, ATP13A4, ATP23, ATP2A1, ATP2A2, ATP6V0B, ATP6V0D2, ATXN1L, ATXN2, ATXN2L, ATXN7L2, AUTS2, AVL9, B3GALNT2, B3GLCT, B4GALT1, B4GALT2, B4GALT7, BAHD1, BAIAP2, BANK1, BARHL2, BBX, BCL11A, BCL11B, BDNF, BLTP1, BMP2K, BMPR2, BNC1, BNIP3, BNIP3L, BRD3, BRD8, BRIP1, BRWD1, BSN, BTN1A1, BTN2A1, BTN2A2, BTN3A1, BTN3A2, BTN3A3, C11orf87, C14orf39, C1QTNF4, C1orf122, C3orf62, C5orf34, C9orf153, CABCOCO1, CABP1, CABP7, CACNA1C, CACNA1D, CACNA1E, CACNA1H, CACNA1I, CACNA2D3, CACNB1, CACNG8, CADM2, CADM3, CADPS2, CALN1, CALU, CAMK1D, CAMK2N1, CAMK2N2, CAMKV, CAMTA1, CARMIL1, CBX5, CC2D1B, CCDC12, CCDC136, CCDC14, CCDC148, CCDC163, CCDC18, CCDC32, CCDC47, CCDC66, CCKBR, CCL28, CCT7, CD180, CD248, CD40, CD47, CDC23, CDC42SE2, CDH2, CDH22, CDH4, CDH6, CDH7, CDH8, CDHR4, CDK2AP1, CDK4, CDKN2C, CELF2, CELF4, CELSR3, CENPE, CENPT, CENPW, CEP170, CEP192, CEP57, CFAP251, CHCHD3, CHD2, CHD8, CHL1, CHMP2A, CHORDC1, CHST10, CHST8, CILP2, CKAP2L, CKB, CLCN2, CLINT1, CLIP4, CLN3, CLP1, CLPB, CLSTN2, CNBD2, CNGA4, CNIH2, CNTN2, CNTN4, CNTN5, CNTNAP2, CNTNAP5, COA8, COG5, COL11A1, COL16A1, COL1A2, COLEC10, COPZ2, COQ5, COQ8A, CORO1C, CORO7, COX5A, COX7B2, CPD, CPN1, CPNE1, CPNE3, CPNE4, CREB3L1, CREB3L4, CRHR1, CRIM1, CRTC2, CSAD, CSDC2, CSE1L, CSGALNACT1, CSMD1, CSNK1E, CSRNP3, CTBP2, CTNNA1, CTNNAL1, CTNNB1, CTNND1, CTPS1, CTRL, CTSO, CUEDC2, CUL3, CUX1, CWC22, CWF19L1, CYB561D1, CYP27B1, CYP2D6, CYRIA, CYRIB, CYSTM1, DAB1, DAG1, DALRD3, DAND5, DAPK3, DBN1, DCAF5, DCC, DCLK1, DCP1A, DDN, DDX27, DEDD, DEFB135, DENND4A, DENND4B, DENND5B, DEPDC1, DEPDC1B, DEPDC5, DERA, DGCR8, DGKB, DGKD, DHRS11, DHX30, DIAPH1, DIPK2A, DIS3L, DISP2, DLG2, DLL4, DMAP1, DMXL2, DNAH1, DNAH11, DNAH5, DNAJA4, DNAJB12, DNAJB8, DNAL4, DOCK2, DPH2, DPH6, DPP4, DPY19L3, DPYD, DPYSL4, DR1, DRC4, DRD2, DTNA, DUSP14, DUSP6, DXO, DYNLL1, DYSF, DZIP1L, ECE1, ECE2, EDC4, EDEM3, EEA1, EEF1AKMT2, EEF1AKMT3, EFCAB6, EFEMP1, EFHD1, EFNA5, EGFLAM, EGR3, EHBP1, EIF4E, EIF4E2, ELOVL7, ELP1, ENO4, EPHA3, EPHA5, EPHA7, EPN2, EPPIN, EPRS1, ERBB3, ERBB4, ERI3, ESRP2, ESRRG, ESYT3, ETF1, ETFBKMT, ETV1, EXD2, EXD3, EXOC4, EXT1, EYS, FAM120A, FAM120AOS, FAM167A, FAM180A, FAM184A, FAM219B, FAM222A, FAM43B, FAM53B, FAM76B, FANCL, FAP, FARP1, FASTKD2, FAT3, FBRSL1, FBXL16, FBXL17, FBXL18, FBXL19, FBXL20, FCHO1, FGF18, FGF8, FGFR4, FHIP1A, FHIP1B, FIGN, FLNC, FLOT1, FLRT1, FMNL3, FNBP4, FNIP1, FNIP2, FOXG1, FOXH1, FOXO3, FOXO6, FOXP1, FOXP4, FTSJ3, FUZ, FZD6, G2E3, GABRB1, GABRB3, GABRG3, GAD1, GADD45G, GALNT13, GALNT16, GANAB, GAP43, GATAD2A, GATAD2B, GATB, GBF1, GBX2, GCC1, GCH1, GGNBP2, GGT7, GJC1, GLCCI1, GLIS3, GMPPB, GMPR, GMPS, GNAI2, GNAT1, GNPDA2, GOLIM4, GOSR1, GPC5, GPD2, GPM6A, GPN2, GPR137B, GPR158, GPR19, GPR22, GPR26, GPR52, GPT, GPX1, GRID1, GRIK2, GRIK3, GRIK4, GRIN2A, GRIN2B, GRIN2D, GRIN3A, GRK6, GRM3, GSDME, GSG1L, GSTO1, GTF2I, H1-1, H1-2, H1-5, H2AC1, H2AC14, H2AC15, H2AC16, H2AC4, H2AC6, H2AC7, H2AZ2, H2BC12, H2BC13, H2BC14, H2BC15, H2BC3, H2BC5, H3C11, H3C2, H3C3, H3C4, H4C1, H4C11, H4C12, H4C13, H4C2, H4C3, H4C4, H4C8, HABP4, HARS1, HARS2, HAT1, HAUS4, HBEGF, HBP1, HCRTR1, HDGFL2, HES7, HFE, HHAT, HHLA2, HIGD1B, HLA-B, HLA-F, HMGCS1, HMGN4, HNRNPD, HPS6, HS2ST1, HS3ST5, HSD17B11, HSD3B7, HSPA13, HSPH1, HTR1A, HTR1B, HTR3B, HUNK, IER3, IER5L, IFIT5, IFNL3, IFT81, IGF2BP1, IGF2BP2, IGIP, IGSF11, IGSF21, IGSF9B, IHO1, IK, IKZF3, IKZF4, IL1A, IMPDH2, IMPG1, INAVA, INKA2, INPP5D, IP6K1, IP6K2, IPO13, IPO9, IRAK1BP1, IRF2BP2, ISCA1, IST1, ITGA1, ITGA9, ITGB7, ITIH4, ITPRIPL1, JADE1, JCAD, JMJD1C, JMJD6, JTB, KALRN, KANSL1, KAT2B, KBTBD2, KCNC2, KCNG3, KCNH3, KCNH5, KCNH7, KCNJ3, KCNJ4, KCNJ6, KCNS1, KDM4A, KDM4B, KDM4C, KHDRBS2, KIF20B, KIF27, KIFC2, KLC1, KLF12, KLF16, KLF9, KLHDC8B, KLHL2, KLHL29, KLHL32, KMT2D, KMT2E, KNL1, KNSTRN, KNTC1, KPNA1, KPNA2, KPNB1, KTI12, LARGE1, LARS1, LCAT, LDB1, LDB2, LHFPL2, LHX2, LHX4, LHX5, LIMD2, LIN52, LINGO1, LKAAEAR1, LMO3, LMX1A, LNX2, LONRF2, LPXN, LRP1B, LRRC14, LRRC24, LRRC4, LRRC4C, LRRC53, LRRC7, LRRC71, LRRC8B, LRRC9, LRRIQ3, LRTM2, LSAMP, LSM4, LSM5, LUZP2, LY6H, LYL1, LYPD5, MAB21L1, MACIR, MACROD1, MACROD2, MAD1L1, MADD, MAGI1, MAML3, MAN2A1, MANEAL, MAP1A, MAP2K1, MAP4, MAP9, MAPKAP1, MAPRE3, MAPT, MARS2, MAST1, MAST3, MAST4, MBNL2, MCM9, MCTP1, MCUR1, MDFIC, MDGA2, MED15, MED19, MED27, MEF2C, MEI4, MEIS2, METTL13, MEX3C, MFAP3L, MFSD11, MGAT3, MICB, MISO1, MIX23, MKNK2, MMACHC, MNT, MOG, MON1A, MORC2, MPHOSPH10, MPHOSPH9, MPI, MRC2, MRM1, MRTFA, MSANTD1, MSH5, MSRA, MST1, MST1R, MTCH2, MTF2, MTMR2, MTMR4, MTRFR, MUL1, MUSTN1, MXD3, MYBPC3, MYBPHL, MYH15, MYLK, MYO18A, MYO18B, MYO3B, MYO6, MZF1, NAGA, NANOS3, NBAS, NBEA, NBEAL2, NCAM1, NCAPG, NCAPH, NCKIPSD, NCOA2, NCOA6, NDST3, NDST4, NDUFA13, NDUFA2, NDUFA6, NDUFAF2, NDUFS3, NEBL, NECTIN1, NEDD4L, NEFM, NEGR1, NET1, NF2, NFATC2IP, NFIA, NFIC, NFIX, NFS1, NICN1, NIPSNAP1, NIT1, NKIRAS1, NKX2-1, NKX2-8, NME5, NMNAT2, NMS, NMUR2, NOL4, NOL4L, NOTO, NOVA1, NPC1, NPEPPS, NPIPB6, NPLOC4, NPM1, NPM3, NPY1R, NR1D2, NR1H3, NR2F1, NR4A2, NREP, NRXN2, NRXN3, NSD1, NSF, NT5DC2, NTRK2, NUDT1, NUDT17, NUDT9, NUP160, NUP210, NUPR1, NYAP2, OAZ2, OLFM1, OLFM4, OPA1, OR10C1, OR10J1, OR10W1, OR2B6, OR5B17, ORC3, OSBP2, OSBPL3, OTOL1, OTX2, PACRG, PAIP1, PALM, PAM, PANK1, PAPLN, PAPOLG, PARD3, PARN, PAX4, PAX5, PBRM1, PBX1, PBX4, PCBP3, PCCA, PCDH17, PCDH7, PCGF3, PCIF1, PDE1A, PDE1C, PDE4B, PDE4D, PDIA3, PDIA6, PDK2, PEF1, PELI2, PFAS, PFDN1, PFKFB2, PFKM, PGBD1, PHACTR1, PHACTR3, PHF2, PHF20, PHF21A, PHF5A, PHGR1, PHIP, PI4K2B, PIGL, PIGW, PIK3C2G, PIK3R2, PISD, PITPNM2, PITX3, PKP4, PLA2G15, PLCL1, PLCL2, PLEKHG7, PLEKHM1, PLEKHM3, PLEKHO1, PLEKHS1, PLK2, PLTP, PLXDC2, PLXNA4, PLXNB2, PMM1, POLR1D, POLR3B, POLR3C, POLR3H, POM121L2, POP5, POU3F2, POU6F2, PPA2, PPIA, PPID, PPIP5K2, PPL, PPM1E, PPOX, PPP1R10, PPP1R16A, PPP1R3C, PPP2R1B, PPP2R2B, PPP2R2D, PPP3R2, PPP4R1, PPP6R3, PRADC1, PRDX1, PREX1, PRKAG1, PRKAG2, PRKAR2A, PRKAR2B, PRKCA, PRKCB, PRKD1, PRKG1, PRKG2, PRMT5, PRPF40B, PRR14L, PRR7, PRRC2C, PRSS16, PSD, PSEN1, PSKH1, PSMA5, PSMB10, PSMC3, PSMG1, PTCH1, PTK2, PTPN1, PTPRF, PTPRO, PTRH1, PURA, PURB, PUS10, QKI, QRICH1, RAB11A, RAB11FIP5, RAB24, RAB3B, RABEP2, RABGAP1L, RAD51, RANBP17, RAPGEF4, RAPGEF6, RARS2, RASD2, RBFOX1, RBFOX2, RBL2, RBM23, RBM27, RBM39, RBM5, RBM6, RBMS1, RCBTB1, RD3, RECQL4, REEP3, RELN, RERE, RERG, REV1, RFTN2, RGS12, RGS17, RGS6, RHEBL1, RHOA, RIN1, RIT2, RMC1, RMDN1, RMDN3, RNF10, RNF123, RNF216, RNF4, RNF43, ROBO2, ROMO1, ROPN1, RORA, RP9, RPL15, RPP21, RPS19BP1, RPS23, RPS26, RPS6KC1, RPUSD2, RRAGC, RREB1, RSRC2, RTN1, RTN4, RUNX1T1, RXRA, SALL1, SALL3, SAMD12, SAMD9, SATB2, SBK1, SBNO1, SCAF11, SCAMP1, SCAND1, SCG3, SCLY, SCMH1, SCN1A, SCN2A, SDCCAG8, SDK1, SEH1L, SELENOH, SELPLG, SEMA3F, SEMA6D, SETD1A, SETD2, SFMBT1, SFN, SGF29, SH2B1, SH2B3, SHISA4, SHISA9, SHTN1, SIK2, SIPA1L3, SIX3, SIX6, SKIC8, SLC12A5, SLC13A4, SLC14A2, SLC16A12, SLC17A3, SLC17A4, SLC25A35, SLC26A6, SLC27A3, SLC33A1, SLC39A1, SLC39A13, SLC39A8, SLC4A10, SLC7A13, SLC7A6, SLITRK1, SMARCD2, SMCO4, SMG7, SMIM15, SMYD5, SND1, SNRNP200, SNX29, SNX7, SORBS2, SORCS3, SORT1, SP4, SP5, SPACA9, SPATS2L, SPCS1, SPECC1, SPHKAP, SPI1, SPIRE2, SPMIP2, SPNS1, SPOCK1, SPPL2A, SPPL2C, SPRED2, SREBF1, SREBF2, SRGAP3, SRSF9, SSR1, ST3GAL3, ST6GAL2, STAB1, STAG1, STAU1, STH, STIMATE, STIMATE-MUSTN1, STK32B, STK38L, STK4, STMND1, STOX2, STRADA, STRIP1, STUB1, STUM, STX1B, STX4, STXBP1, SUMF1, SUOX, SUPT16H, SYNRG, SYPL2, SYT1, SYTL2, TAB1, TADA2A, TANK, TAPT1, TBC1D9B, TBCE, TBL1XR1, TBR1, TCERG1L, TCF20, TCF7L2, TEAD1, TEF, TENM2, TESK2, TET2, TEX14, TEX44, TFAP2B, TFB1M, TFDP2, TGFBRAP1, TGM5, THOC5, THSD7A, THSD7B, TINAGL1, TIPIN, TKT, TLE4, TLK1, TLK2, TMBIM6, TMED9, TMEM120B, TMEM126A, TMEM127, TMEM160, TMEM161B, TMEM163, TMEM17, TMEM170B, TMEM177, TMEM200C, TMEM267, TMIGD1, TMOD2, TMTC4, TMX2, TNKS, TNRC6A, TNXB, TOB2, TP53BP1, TRAF5, TRAIP, TRIM15, TRIM26, TRIM28, TRIM37, TRIOBP, TRMT2A, TRPS1, TSFM, TSHZ3, TSKU, TSLIG2, TSNARE1, TSPAN13, TSSK6, TTC21B, TTC29, TTLL11, TUBA1C, TUBB, TUFM, TUSC2, TUT4, TUT7, TWF2, UBA7, UBD, UBE2E1, UBE2M, UBN1, UBR5, UBXN2A, UFC1, UIMC1, UQCC5, URI1, USH2A, USP19, USP28, USP40, UTRN, VAMP4, VASH2, VAX1, VKORC1, VPS45, VRK2, VSNL1, VWA5A, VWA5B2, VWC2L, WDHD1, WDPCP, WDR19, WDR24, WDR55, WDR6, WDR64, WDR76, WDR82, WFDC10A, WFDC9, WNK2, WNT1, WNT4, WRAP53, WRN, WWOX, XPNPEP1, YIPF7, YJEFN3, YOD1, ZBTB38, ZBTB45, ZC3H7A, ZCCHC8, ZDHHC18, ZDHHC5, ZDHHC8, ZFPM2, ZFTRAF1, ZFYVE9, ZKSCAN3, ZKSCAN8, ZMAT2, ZMIZ2, ZNF165, ZNF318, ZNF322, ZNF346, ZNF354B, ZNF365, ZNF391, ZNF396, ZNF397, ZNF423, ZNF438, ZNF536, ZNF638, ZNF648, ZNF668, ZNF709, ZNF740, ZNF800, ZNF821, ZNFX1, ZNHIT3, ZSCAN16, ZSCAN30, ZSCAN31, ZSCAN9, ZSWIM6, ZWILCH
